Paper: PMC3137913
Gene lists read by software from the paper's tables and supplementary files (Rummagene). Names were converted to human gene symbols, whatever the organism studied; row order is not kept.

Column: v1.xml-Table_1-Gli-regulated_genes
Genes (16): SFRP1 BCL2 IGFBP6 FBN2 CDK2 PTCH1 FOXE1 JUN FOXM1 GLI1 HHIP FOXA2 RGS4 RAB34 FST IGFBP3
